Paper: PMC8119937
Gene lists read by software from the paper's tables and supplementary files (Rummagene). Names were converted to human gene symbols, whatever the organism studied; row order is not kept.

Column: 41598_2021_Article_89384.nxml--Gene_name
Caption: meconium and feces swabs. The application towards a panel of clinically relevant markers (Table **1**)  Immune protein markers were assayed in meconium and feces. The proteotypic surrogate peptides for absolute quantification. The position of stable isotope-labeled arginine (R*; 13C6H14O215N4; + 10 Da mass shift) or lysine (K*; 13C6H14O215N2; + 8 Da mass shift) in the proteotypic sequence of internal standard synthetic peptides marked in boldSERPINA1IGHA1IGHA1 + 2IGHA2RNASE3RNASE2MPOS100-A8S100-A9
Genes (6): MPO RNASE2 RNASE3 S100A8 S100A9 SERPINA1
